Gene lists read by software from the paper's tables and supplementary files (Rummagene). Names were converted to human gene symbols, whatever the organism studied; row order is not kept.

Genes (45): SUCLA2 SLC16A1 NUDT15 KPNA2 MED4 CCDC88C CDA KIF17 PINK1 BAZ2B CFAP46 ARSG PPP4R3A PSMD1 GPR17 PPIL3 ADGRA3 MAP2K5 CTNNA2 CTH LRRC32 C2orf72 MTRF1 TFEC NMNAT3 HTR2B ITGB6 SKOR1 PLB1 EMSY CAV1 AAGAB SLC8A1 MUL1 PLA2R1 GPR68 AMZ2 LY75-CD302 DDOST RPS6KA5 LY75 ARMC9 RXRG FAT3 GVQW3
Column: 41467_2018_8279_MOESM11_ESM.xlsx-Supp_Table_8_-_Drug_targets-Unnamed_1; 41467_2018_8279_MOESM8_ESM.xlsx-Supp_Table_5_-_Mapped_genes-Unnamed_3
Caption: sets showed significant enrichment for MF PAM genes (Supplementary Data 6). Importantly, among the 7**8**  Supplementary Data 8

Genes (44): FAT3 LRRC32 PSMD1 MTRF1 CTH ARMC9 EMSY AMZ2 CTNNA2 AAGAB TFEC RXRG CFAP46 MUL1 MAP2K5 LY75 PLB1 C2orf72 PPP4R3A ITGB6 SLC16A1 KIF17 CCDC88C NUDT15 DDOST GPR68 LY75-CD302 SUCLA2 CAV1 PLA2R1 SLC8A1 RPS6KA5 BAZ2B SKOR1 NMNAT3 PPIL3 HTR2B ARSG GPR17 MED4 KPNA2 PINK1 ADGRA3 CDA
Column: 41467_2018_8279_MOESM11_ESM.xlsx-Supp_Table_8_-_Drug_targets-Unnamed_3; 41467_2018_8279_MOESM8_ESM.xlsx-Supp_Table_5_-_Mapped_genes-Unnamed_2
Caption: sets showed significant enrichment for MF PAM genes (Supplementary Data 6). Importantly, among the 7**8**  Supplementary Data 8

Genes (63): VAMP5 SYT1 STX18 GSTP1 VSNL1 CD47 SNCA PLXNB1 CD2AP STX7 SYT12 STXBP6 CD44 VGF HSPB2 STX1B PADI2 APOE BCL2L1 VAMP1 SLC6A12 IGFBP5 DOCK2 STXBP5 VAPB SYT7 SNAP47 STXBP3 PVALB STXBP1 FYN KIF5B SYN2 STX4 SYN1 SYT11 TRIM28 FCER1G SYT2 TARDBP PICALM FBXO2 C1QA ANKRD40 SV2B VAT1 STX12 VPS35 STX1A APP AK4 CPLX2 UNC5C SYN3 AP2A2 SNAP25 STX16 ITPK1 SNAP29 BIN1 SASH1 MEF2C STX5
Column: 41467_2018_8279_MOESM6_ESM.xlsx-Supp_Table_3_-_proteomics-Supplementary_Table_3_Results_from_proteomics_analysis
Caption: providing an independent validation of our observed Aβ-PAM associations from neuropathological assessments (Supplementary Data **3**)  Supplementary Data 3

Genes (45): NMNAT3 EMSY NUDT15 HTR2B PPIL3 CTH CCDC88C TFEC LY75 SLC16A1 ITGB6 BAZ2B SLC8A1 CDA PLA2R1 MTRF1 MAP2K5 FAT3 PSMD1 ARMC9 AAGAB ADGRA3 FNDC3A SUCLA2 PPP4R3A LRRC32 CTNNA2 PINK1 AMZ2 ARSG GPR68 KPNA2 KIF17 LY75-CD302 C2orf72 GPR17 DDOST MUL1 SKOR1 MED4 RXRG PLB1 RPS6KA5 CAV1 CFAP46
Column: 41467_2018_8279_MOESM8_ESM.xlsx-Supp_Table_5_-_Mapped_genes-Unnamed_10
Caption: suggestive GWAS results are listed in Table 2 (details in Supplementary Datas 4 and **5**)  Supplementary Data 5

Paper: PMC6345810
